Paper: PMC12824453
Source: Rummagene, which extracts columns of genes from supplementary tables. Genes are given as human symbols even where the study used another organism, and not in the table's order.

Column: SCI-2026-1662288.nxml-Table_1-Gene
Genes (8): GAPDH CCL2 HMOX1 RUNX2 GCLC IL6 NQO1 BGLAP
